Paper: PMC11592052
Gene lists read by software from the paper's tables and supplementary files (Rummagene). Names were converted to human gene symbols, whatever the organism studied; row order is not kept.

Column: biomolecules-14-01374.nxml-Table_2-Gene
Genes (8): IL6, CXCL8, SERPINE1, FGF5, CCL2, CXCL1, GAPDH, VEGFA

Column: biomolecules-14-01374.nxml-Table_3-Gene
Genes (7): SERPINE1, FGF5, CXCL1, CCL2, CXCL8, IL6, VEGFA
